Gene lists read by software from the paper's tables and supplementary files (Rummagene). Names were converted to human gene symbols, whatever the organism studied; row order is not kept.

Genes (5): AICDA BCL6 PRDM1 BCL2 MYC
Column: biomedicines-09-01655.nxml--Component
Caption: are given for all components that have more than one regulator as detailed in **Table 1**  Logical functions for components with more than one regulator. The logical operators are ∨ (OR), ∧ (AND), and ¬ (NOT). If the level of the ternary components (IKKc, NF-κB and IRF4) is not specified, it implies their activity for level 1 and 2PI3KMYCERKIKKc:1IKKc:2BCL6BLIMP1AIDBCL2

Paper: PMC8615565
